Paper: PMC6085644
Source: Rummagene, which extracts columns of genes from supplementary tables. Genes are given as human symbols even where the study used another organism, and not in the table's order.

Column: 13287_2018_940_MOESM1_ESM.docx-0-Gene
Caption: In the HLCs/hHF-iPSCs group, the **1**  Table S1.Top gene expression differences between HLCs and hHF-iPSCs. Table S2. Top gene expression differences between HLCs and PHHs. Table S3. Top gene expression differences between PHHs and hHF-iPSCs. Table S4. GO analysis of DEGs between HLCs and hHF-iPSCs. Table S5. GO analysis of DEGs between HLCs and PHHs. Table S6. GO analysis of DEGs between PHHs and hHF-iPSCs. Table S7. KEGG pathway analysis of DEGs between HLCs and hHF-iPSCs. Table S8. KEGG pathway analysis of DEGs between HLCs and PHHs. Table S9. KEGG pathway analysis of DEGs between PHHs and hHF-iPSCs. (DOCX 42 kb)
Genes (18): ANKRD1, COL3A1, CRIPTO, EPAS1, GABRP, HAND1, MT1G, MT1H, NANOG, PRDM14, PRTG, PTPRZ1, SERPINE1, SOX2, TGFBI, TMEM88, USP44, VTCN1

Column: 13287_2018_940_MOESM1_ESM.docx-1-Gene
Genes (20): ADH1B, ALB, ALDOB, ANKRD1, APCS, APOH, CAPN6, CCN2, CRP, F9, GABRP, GC, HAND1, HP, MMP2, ORM2, PRTG, SLC2A3, SLC7A5, TMEM88

Column: 13287_2018_940_MOESM1_ESM.docx-2-Gene
Genes (19): ADH1B, ALB, APCS, APOH, CRP, DNMT3B, DPPA4, FGA, FGG, GC, GJA1, GPC4, HP, ORM2, SLC2A3, SLC7A11, SLC7A3, VCAN, ZFP42
